Paper: PMC5919737
Source: Rummagene, which extracts columns of genes from supplementary tables. Genes are given as human symbols even where the study used another organism, and not in the table's order.

Column: 687TableS3.docx-0-Factor
Caption: Click here for additional data file
Genes (6): TFAP2A, MZF1, ZNF148, KLF4, INSM1, NR0B1
